Paper: PMC4400647
Source: Rummagene, which extracts columns of genes from supplementary tables. Genes are given as human symbols even where the study used another organism, and not in the table's order.

Column: mmc4.xlsx-Table_S3-Table_S3_FSB-condition-specific_gene_list
Caption: cell population that showed more than a 2.5-fold difference in expression level (Figure 6C; **Tables S3**)  Table S3. FSB-Condition-Specific Gene List
Genes (40): FOXD2 MCM7 SOX12 MCM8 COL2A1 MCM10 TBX3 SDK2 SOX8 NES NEFM SOX13 MCM3 LBH ORC1 TWIST1 LIN28A MEF2C MCM5 MAF TWIST2 MECOM ALX3 MCM4 CHD7 PRIM2 PRTG NRP2 LIN28B ORC2 KIT NPPB MCM6 PRIM1 MYCN NPR1 MCM2 ORC3 L1CAM ORC6

Column: mmc5.xlsx-Table_S4-Table_S4_FSBàF-condition-specific_gene_list
Caption: showed more than a 2.5-fold difference in expression level (Figure 6C; Tables S3 and **S4**)  Table S4. FSB→F-Condition-Specific Gene List
Genes (19): FOXS1 DKK3 LTBP4 MN1 COL1A1 RUNX1 COL1A2 DCN AQP1 HGF LTBP2 EGFR TGFB3 CYTL1 LTBP3 TNC MET THBS2 LTBP1
